Gene lists read by software from the paper's tables and supplementary files (Rummagene). Names were converted to human gene symbols, whatever the organism studied; row order is not kept.

Genes (14): CCND1, HERPUD1, HSPH1, DUSP1, CCL2, TP53, DUSP10, SNX16, DNAJB1, ATF3, ING3, LATS2, DDIT3, DUSP8
Column: 1476-511X-9-56.nxml--Code
Caption: growth inhibitory effects of amino-trifluoro-phthalimides on cancer cells, different cell lines (K562, HL60, U266, HT**1**)  Expression changes in different cells after AC-1041 treatmentCCL2ATF3DDIT3LCRFDNAJB1HERPUD1HSPH1TP53ING3LATS2CCND1DUSP1DUSP8DUSP10SNX16

Paper: PMC2902471
